Paper: PMC6427233
Gene lists read by software from the paper's tables and supplementary files (Rummagene). Names were converted to human gene symbols, whatever the organism studied; row order is not kept.

Column: 139095_1_supp_192817_pq5mdp.xlsx-Top_100_exosome_markers-Unnamed_1
Caption: Table S4
Genes (100): A2M, ACLY, ACTB, ACTG1, ACTN4, AHCY, ALB, ALDOA, ANXA1, ANXA11, ANXA2, ANXA4, ANXA5, ANXA6, ARF1, ATP1A1, BSG, CCT2, CCT3, CCT5, CD63, CD81, CD9, CDC42, CFL1, CLIC1, CLTC, EEF1A1, EEF2, EHD4, ENO1, EZR, FASN, FLNA, FLOT1, FN1, GAPDH, GDI2, GNAI2, GNAS, GNB1, GNB2, GSN, H4C1, H4C14, H4C2, HSP90AA1, HSP90AB1, HSPA1A, HSPA5, HSPA8, ITGA6, ITGB1, KPNB1, LAMP2, LDHA, LDHB, LGALS3BP, MFGE8, MSN, PDCD6IP, PFN1, PGK1, PKM, PPIA, PRDX1, PRDX2, PTGFRN, RAB14, RAB1A, RAB5A, RAB5B, RAB5C, RAB7A, RAB8A, RAC1, RAN, RAP1B, RHOA, SDCBP, SLC16A1, SLC3A2, STOM, TCP1, TFRC, THBS1, TKT, TPI1, TSG101, TUBA1A, TUBA1B, TUBA1C, UBA1, VCP, YWHAB, YWHAE, YWHAG, YWHAH, YWHAQ, YWHAZ
